Paper: PMC8486213 (part 6 of 18)
Gene lists read by software from the paper's tables and supplementary files (Rummagene). Names were converted to human gene symbols, whatever the organism studied; row order is not kept.

Column: CAS-112-4377-s001.xlsx-Supplementary_Table_8-Unnamed_30
Caption: Research [JFCR]. Clinical information of samples analyzed in this study is shown in Table **[Link]**  Supplementary Material  Click here for additional data file
Genes (446): AASDHPPT, ABCB1, ABCC8, ABL1, ABL2, ACER2, ACO2, ACVR1, ADCY2, ADCY5, ADCYAP1R1, ADH1A, ADRB2, AGRN, AHCYL2, AKR1C4, AKT1S1, AKT2, AKT3, ALDH5A1, ALDH7A1, AMPD3, ANK1, AP1G1, AP2A2, AP2B1, AP2M1, APP, AQP5, ARRB2, ASAH2, ASB12, ASB9, ASS1, ATF1, ATG5, ATP1A1, ATP1A2, ATP2A3, ATP6V0D1, ATP6V0E1, ATP6V1B1, ATP6V1C2, ATP7B, B4GALT1, B4GALT5, BHLHE40, BLOC1S3, BMAL2, BMX, BTRC, CAB39L, CACNA1D, CACNA1S, CACNA2D3, CALM1, CALM3, CALML5, CAMK2A, CARD11, CCR7, CD79B, CDC45, CDK1, CELSR2, CENPH, CENPI, CFL2, CHGA, CHPF, CHRNB4, CHST5, CKM, CLASP1, CLDN15, CLDN17, CNTFR, COL12A1, COL15A1, COL5A2, COL9A2, COMT, COX4I1, COX8C, CP, CRB3, CREB1, CSF2, CSNK2A1, CSTF2, CTH, CTSK, CTSL, CYBRD1, CYP17A1, CYP2C18, CYP2C9, CYP3A7, CYP4B1, DCC, DCTN6, DEFB104B, DEFB128, DGKB, DGKH, DGKQ, DLD, DLX5, DNM2, DPAGT1, DVL2, DYNLL1, EDN1, EEF2K, EGF, EGR3, EHHADH, EI24, EIF4G1, ELL, ELOVL4, ENO2, EP300, ERCC4, ETF1, ETHE1, EXOSC8, F13B, F2, F8, FBXW5, FGF16, FGF17, FGF22, FGF3, FGF7, FGF8, FIS1, FLT3LG, FMO1, FMO5, FYN, GAD1, GBE1, GBP1, GBP4, GFAP, GFPT2, GFUS, GNA11, GNB1, GNB3, GNG13, GNG3, GNG5, GNG7, GNGT1, GOT2, GPX1, GRAP2, GRB2, GSK3A, GSN, GSS, GSTA4, GSTM4, GTF2F1, GTF2H1, GTF2H3, GYS1, GZMB, H2BC13, H2BC5, H3-3B, H4C15, HAO1, HDAC1, HDC, HERPUD1, HLA-DQB1, HLA-DRB1, HLA-DRB5, HLA-G, HNF1A, HNRNPA3, HS3ST3A1, HSP90AA1, HSPA5, HTR2C, IARS1, ICAM3, IDH3A, IDO2, IFNA14, IFNA21, IGFBP1, IKBKB, IKBKG, IL15, IL15RA, IL1A, IL2, IL2RA, IL2RB, ILK, IRF1, IRF3, IRF4, IRS2, ITGA5, ITGAM, ITGAV, ITGB1, ITGB2, ITPK1, ITPR2, ITSN1, JAK3, JAML, KCNA2, KCNJ6, KCNQ1, KIT, LAMB3, LEPR, LIMK2, LLGL2, LMNB1, LPCAT2, LSM7, MAG, MAML1, MAN1A1, MAN1A2, MAP2K1, MAP2K5, MAP2K6, MAP2K7, MAP3K7, MAPK1, MAPK11, MAPK12, MAPK13, MAPK14, MAPK3, MAPK8, MBOAT1, MCFD2, MCM8, MEF2C, MMP7, MMUT, MSX1, MT-CO3, MT-ND4, MUC5AC, MVB12A, MX2, MYC, MYDGF, NAGK, NAGS, NCAM1, NCBP2, NCOA6, NDUFA1, NDUFB4, NFATC4, NFKB1, NFKB2, NFKBIA, NFKBIB, NGEF, NINL, NOS2, NPFFR2, NPY2R, NT5C1A, NUDT2, NUP155, NUP214, NUP43, OR1M1, OR5P2, ORC4, ORC5, OSBP2, PARN, PCM1, PDE3B, PDGFRB, PDPK1, PEX5, PFKL, PFKP, PHTF2, PI4K2A, PIK3CA, PIK3R2, PIK3R5, PIP5K1B, PLA2G12B, PLA2G1B, PLA2G4A, PLA2G4F, PLK1, PLPP1, PNLIP, POLE, POLR1H, POLR2C, POLR2G, POLR2H, POLR2I, POLR3F, POLR3GL, PPARG, PPBP, PPM1A, PRDM9, PRIM2, PRKACA, PRKACB, PRKACG, PRKAR2A, PRKCA, PROKR1, PSMA3, PSMB10, PSMB3, PSMB4, PSMB7, PSMB8, PSMC1, PSMC2, PSMC3, PSMC4, PSMC5, PSMC6, PSMD1, PSMD2, PSMD3, PSME4, RAD21, RARG, RARS1, RASSF1, RB1, RBM10, RCL1, RELA, RFXANK, RICTOR, RND3, RNF135, RNGTT, ROCK2, RPA2, RPA3, RPL29, RPL36, RPL7, RPS14, RPS6KA1, RPS6KA2, RPS6KA5, RPS6KB2, RPS7, SCAMP1, SDCCAG8, SDHA, SEC61A2, SEC61G, SELL, SEMA6D, SF3B1, SHC1, SKP1, SLC19A2, SLC1A4, SLC25A10, SLC25A6, SLC28A2, SLC6A18, SLC7A6, SLC7A7, SLC9A9, SMAD4, SNRPA, SNRPD3, SNX9, SORD, SOS1, SPATA6, SPOCK2, SPR, SRC, SRD5A1, SRGAP3, SRSF1, SRSF2, STAG3, STARD5, STAT5A, STRADA, STX5, SUCLA2, SUCLG1, SUPT4H1, SV2C, SYN1, SYNJ2, TAB3, TAF4B, TBXA2R, TCEA1, TCF7L2, THBD, TIRAP, TLE4, TLR1, TMEM158, TNFRSF13B, TNNC2, TPI1, TPM1, TPSAB1, TRIB3, TRIM37, TRPC4, TSC1, TUBA3D, U2AF1, UBE2E3, UGT1A1, UGT1A3, UGT1A6, ULK2, UROD, VAPB, VAV1, VAV2, VIP, WNT1, WNT9A, ZNF440

Column: CAS-112-4377-s001.xlsx-Supplementary_Table_8-Unnamed_31
Caption: Research [JFCR]. Clinical information of samples analyzed in this study is shown in Table **[Link]**  Supplementary Material  Click here for additional data file
Genes (434): AAAS, ABCC1, ABCC8, ABL1, ACHE, ACTG1, ADCY1, ADCY3, ADRB3, AGO2, AGR2, AGT, AHCTF1, AKR1B1, AKT3, ALDH9A1, AMPD2, ANK1, ANK3, AP1B1, AP2B1, AP2S1, APOC3, APOE, AQP6, ARHGAP26, ARSB, ARSH, ASAH2B, ASNS, ASPSCR1, ATP10A, ATP1A2, ATP5MC1, ATP6V0E1, ATP6V1E2, ATP6V1H, B3GAT3, B3GNT6, B4GALT6, BDH2, BMF, BPGM, C1GALT1C1, C1QBP, C7, C8A, C8B, CACNA1D, CACNB1, CADM2, CALM2, CAMK2B, CAMK4, CASP1, CASP3, CAT, CCL28, CCNA1, CCNH, CCNT1, CCR8, CD40LG, CD44, CD72, CD80, CDC27, CDC42, CDH2, CDIPT, CDK19, CDKN2B, CER1, CFD, CFL1, CFL2, CHERP, CHIT1, CHP2, CHRND, CHST2, CLDN18, CNOT4, COL13A1, COL16A1, COL2A1, COL6A1, COL9A3, COX6C, CPEB1, CPSF7, CREB1, CRK, CSTF3, CTH, CTSC, CTSS, CYP19A1, CYP2C19, CYP2D6, CYP7A1, DAO, DEFB106B, DEFB130A, DGKG, DGKQ, DHFR, DNAJC3, DNAJC8, DNM1, DSCAM, DTX2, ECH1, EDN1, EDN2, EGFR, EHHADH, EIF4G2, ELOVL6, EMD, ENO3, ERCC6L, ESRRA, ETS1, EXOSC3, F10, F2RL3, FAU, FBXW7, FBXW8, FGF4, FGF8, FGF9, FLNC, FLT3, FLT4, FOXO1, FURIN, GAB1, GAB2, GADD45B, GAPDH, GBA2, GBP2, GH1, GINS1, GLCE, GNA15, GNB2, GNG10, GNG2, GNG3, GNG7, GNG8, GNGT2, GPX3, GPX7, GRB2, GRIA2, GSK3B, GSR, GSTA4, GSTM5, GTF2F2, GTF2H2, GTF2H4, GTF3C5, GZMB, H2AC19, H2BC1, H2BC15, H2BC3, H3C14, HCK, HLA-DQA1, HLA-DRA, HLA-DRB3, HLA-G, HMGCS2, HNF1B, HRAS, HS3ST2, HSPA2, HTR4, ICAM4, IDH3B, IER3, IFNA16, IFNA6, IGFBP1, IKBKE, IKBKG, IL13RA2, IL2RB, INPP5J, IRF5, IRF7, IRF8, IRF9, ISG15, ITGA2B, ITGAV, ITGB2, ITGB3BP, ITGB7, ITPR2, ITPR3, JAK3, JUP, KCNA3, KCNJ9, KCNQ2, KDR, KIF4A, KIR3DL1, KRAS, LAMC1, LAMC2, LCMT2, LGMN, LPAR1, M6PR, MAN2A1, MAP2K1, MAP2K2, MAP3K1, MAPK14, MAPK9, MAPKAPK2, MAPT, MAX, MCF2, MCM8, ME1, MED1, MET, MLST8, MLYCD, MNAT1, MT-ND4L, MTMR3, MTOR, MUC6, MYC, NAGLU, NAMPT, NCALD, NCK1, NCOA1, NDUFA2, NEDD4, NEXN, NFATC3, NFKB1, NFKB2, NFKBIA, NFKBIB, NFKBIE, NHP2, NNAT, NOD2, NOS3, NPM1, NQO1, NR2C2AP, NR4A1, NRAS, NTHL1, NUMBL, NUP205, NUP93, OGDHL, OR1I1, OR5P3, ORC5, PABPC1, PC, PCNA, PCNT, PEX16, PEX6, PFKM, PGK2, PHKB, PHOSPHO1, PIK3C2A, PIK3CA, PIK3R1, PIK3R3, PIK3R4, PIK3R5, PIP5K1B, PIPOX, PLA2G2D, PLA2G5, PLAAT3, PLCG1, PLD1, PLEKHG2, PLK1, PLPP3, PLSCR1, PNLIPRP2, POLD4, POLE2, POLR2D, POLR2H, POLR2I, POLR2J, POLR2K, PPARD, PPP1CA, PRF1, PRIM1, PRKACB, PRKACG, PRKAR2B, PRL, PROKR1, PRPF6, PSEN1, PSMA1, PSMA4, PSMA8, PSMB4, PSMB5, PSMB8, PSMB9, PSMC1, PSMC2, PSMC3, PSMC4, PSMC5, PSMC6, PSMD1, PSMD2, PSMD3, PSMD4, PTGS2, PTPN11, PWP1, RAB31, RAC1, RAD51, RAD51AP1, RELB, RFC1, RFT1, RHOD, RIPK2, RLN3, RORA, RPA3, RPL28, RPL7A, RPS15, RPS6, RPS6KA3, RPS6KB2, RPS8, RRM1, RTN4RL1, RXFP1, SCNN1B, SDHB, SEC23A, SEC31A, SEC61B, SERPINH1, SESN2, SH3GL2, SHC4, SIN3A, SKP2, SLC11A2, SLC16A3, SLC1A5, SLC28A1, SLC32A1, SLC67A1, SLC6A19, SLC7A6, SLC7A9, SLC8A1, SMG6, SMURF2, SNRPE, SOS1, SPTAN1, SRD5A2, SRPRB, SRSF2, SRSF3, STAG2, STAT5B, STK39, STX4, SUCLG2, SUPT5H, SVIL, SYN2, TAF1, TAF6, TARS2, TBK1, TCF7L2, TIAM2, TIMM22, TNFAIP3, TNFRSF1B, TNNC1, TP53, TRAF6, TRPC5, TUBGCP2, UBA52, UBE2F, UGT1A1, UGT1A10, UGT1A3, UGT1A5, UGT2B4, UPF3B, VAC14, VAPA, VCAM1, VDAC1, VDR, VIPR1, VNN1, VTN, WNT7B, XIAP, YWHAB

Column: CAS-112-4377-s001.xlsx-Supplementary_Table_8-Unnamed_32
Caption: Research [JFCR]. Clinical information of samples analyzed in this study is shown in Table **[Link]**  Supplementary Material  Click here for additional data file
Genes (425): ABCB4, ABCD1, ABCD2, ABR, ACACA, ACD, ACKR3, ACOT8, ACOX2, ACTB, ADCY2, ADCY3, ADCY4, AGT, AGTR1, AIMP2, AKR1A1, AKT1, ALAS1, ALK, AMD1, ANAPC5, AP2B1, APEX1, APH1A, AQP7, ARHGEF11, ARRB1, ARSA, ASAH1, ASB15, ATG4C, ATM, ATP10D, ATP1A3, ATP2A1, ATP6V0D1, ATP6V1E2, AVP, B2M, B3GAT3, B4GALT5, BHLHE40, BTC, C6, C7, C8G, CACNB2, CALM3, CAMK2D, CARD18, CARD9, CASP1, CBS, CCNB1, CCNT2, CD4, CD86, CDC42, CDC6, CDH1, CDH6, CDS1, CENPO, CFL1, CHKA, CHRNE, CHST11, CHST12, CLASP1, CLDN20, CLTA, CNR1, CNTRL, COL15A1, COL17A1, COL1A1, COL3A1, COL6A2, COX15, COX5B, CPSF1, CPT1B, CR1, CREB1, CREBBP, CTSB, CXCL8, CYC1, CYLD, CYP21A2, CYP26B1, CYP2A6, CYP2C19, CYP2E1, CYP8B1, DAO, DBF4, DCP2, DEFB105B, DEFB132, DHX9, DIO1, DIS3, DLG1, DNASE2, DNM2, DOCK2, DPM3, DRD1, E2F3, EDN3, EGF, EGFR, EGLN2, EHHADH, EIF3K, EIF4G2, EIF5A, ENAH, ESPL1, EXOSC1, EXT1, FAS, FGF10, FGF20, FGF23, FGF5, FGF9, FLNA, FOXO3, FUS, GAB1, GABBR2, GBA3, GCDH, GDI1, GH2, GINS2, GLO1, GMPS, GNA14, GNAI1, GNAS, GNB3, GNG10, GNG11, GNG12, GNG13, GNG4, GNG8, GNPTAB, GPD1, GPX6, GRB10, GRIA1, GSTM4, GSTP1, GTF2E1, GTF2H1, GTF2H3, GTF3C4, GUK1, H1-0, H2BC14, H2BC9, H3-3A, H3C15, HDAC3, HIF1A, HLA-A, HLA-DMB, HLA-DPA1, HLA-DQA2, HLA-G, HPN, HPSE2, HRAS, HS3ST1, HSPA2, HSPA9, HTR5A, IDH3G, IFNA17, IFNA7, IGLL1, IKBKE, IL22, IL2RG, INPP4B, INPP5E, INS, INSR, INTS4, IRF6, ITGA1, ITGA11, ITGAV, ITGAX, ITGB1, ITGB3, ITPR3, JUN, KCNA4, KCNJ10, KCNQ3, KIR2DL1, KRAS, KRT19, LAMA4, LCK, LILRB1, LLGL1, LPCAT1, LRRC41, MAML2, MAML3, MAP3K1, MAP3K7, MAPK1, MAPK10, MAPK12, MAPK14, MAPK3, MAPKAP1, MAT2A, MCHR1, MCM2, MED13L, MED18, MGAT1, MLST8, MMP2, MT-ATP6, MT-CO3, MT-ND5, MTMR6, MUC7, MYBL1, MYD88, MYH9, MYL2, MYOM2, NAA38, NCBP1, NCBP2, NCOA6, NCSTN, NDUFA3, NECTIN3, NEK2, NELFA, NELFB, NFE2, NFKBIA, NFKBIB, NME4, NOS1, NR3C1, NRAS, NRG2, NRP1, NRTN, NSL1, NUP58, NUP88, NUPR1, OCLN, OPRK1, OR10H4, OR6C1, ORC6, OXCT2, PABPN1, PAK6, PATL1, PCK2, PCSK2, PDE1A, PDGFC, PEX3, PFKP, PHKA2, PHYH, PIAS1, PIK3CB, PIK3R1, PIK3R2, PIK3R4, PLA2G12A, PLA2G12B, PLA2G4B, PLA2G4E, PLCG1, PLK1, PML, POLA1, POLD4, POLR1A, POLR2E, POLR2I, POLR2J, POLR2K, POR, PPAT, PPP1CA, PPP1CB, PPP2CA, PRDM1, PRIM1, PRIM2, PRKACG, PRKAR1A, PRKX, PSEN2, PSMA2, PSMA5, PSMB10, PSMB5, PSMB6, PSMB9, PSMC2, PSMC3, PSMC4, PSMC5, PSMC6, PSMD1, PSMD14, PSMD2, PSMD3, PSMD4, PSMD5, PSME4, PTK2B, PTPN6, RAB11FIP1, RAB2A, RAC1, RAD51C, RBX1, RFC2, RFC3, RHCG, RIPK2, RORB, RPL27A, RPL35, RPL8, RPS15A, RPS27A, RPS9, RRM2, RRN3, RXFP2, SCAF4, SCNN1A, SDCCAG8, SDHC, SEH1L, SEPSECS, SERPING1, SETD1A, SETD2, SGMS2, SH2B1, SH3GL2, SHC3, SHMT1, SHOX2, SLC1A6, SLC2A6, SLC32A1, SLC33A1, SLC34A3, SLC38A5, SLC6A18, SLC8A1, SMAD2, SMG5, SMURF1, SNRPB, SNRPF, SOCS4, SORD, SOS1, SPCS3, SPDL1, SPTLC2, SRC, SRPRB, SRSF4, SRSF6, ST3GAL6, STAR, STX19, SYT1, TAF4, TARS1, TBC1D8B, TFDP1, TIMP1, TJP1, TNNI1, TNRC6A, TP53, TPD52, TPO, TRAF1, TRMT11, TRPC6, UAP1, UBE2D1, UBE2E3, UBE2N, UBE2U, UGT1A3, UGT1A8, UPK3B, UQCRQ, UTS2, VDAC2, VIPR2, WNT7A, WNT8A, YWHAQ

Column: CAS-112-4377-s001.xlsx-Supplementary_Table_8-Unnamed_33
Caption: Research [JFCR]. Clinical information of samples analyzed in this study is shown in Table **[Link]**  Supplementary Material  Click here for additional data file
Genes (427): A2M, ABCB6, ABCC11, ACAA1, ACADVL, ACAP1, ACKR3, ACO2, ACOX3, ACRV1, ACSL1, ACSM2A, ACSM2B, ACSS3, ADAM15, ADAM17, ADCY1, ADCY5, ADCY6, AHSP, AKT1, AKT2, AKT3, ALDH5A1, ALDH7A1, ALDH9A1, ALG14, ANAPC7, ANGPTL4, AP2A1, APOH, AQP9, ARSB, ASB12, ASPA, ATF1, ATF6, ATG4D, ATG7, ATP12A, ATP2A2, ATP6V0D1, ATP6V1E2, ATP6V1F, ATP6V1H, ATR, AVPR2, BAD, BCL10, BCR, BGN, BLOC1S4, BRAF, BTG2, C5, C8B, C9, CACNA1C, CACNA2D3, CACNB3, CAMK2G, CAMK4, CAMKK1, CASC3, CASP3, CCN5, CCNE1, CCR1, CD27, CD40, CD55, CDC42, CDC7, CDK5R1, CDKN2D, CENPU, CEP192, CERK, CHKB, CHP2, CHRNG, CHST15, CIITA, CLDN11, CLDN17, CLTC, CNR2, COG2, COL11A1, COL16A1, COL19A1, COL1A2, COL4A1, COL6A3, COX4I1, COXFA4, CRK, CTDP1, CTSB, CXCL16, CYP11A1, CYP24A1, CYP2A7, CYP2C19, CYP2C8, CYP2F1, DCTN1, DDOST, DEFB103A, DEFB103B, DGKA, DHRS9, DIO2, DLG3, DLL1, DMD, DNM2, DRD5, DTX3L, DUSP3, DYNC2H1, EDNRA, EEF2K, EGLN3, EIF4E, ELOVL7, ENDOG, EP300, EPS15, EXOSC2, EXOSC9, EXT2, FABP1, FASLG, FBXO5, FBXW11, FCGR1A, FEN1, FGF10, FGF18, FGF22, FGF6, FGFR1, FGFR3, FLNC, FLT3, FLT3LG, GALNT3, GALNT6, GALNT9, GAMT, GCDH, GCLC, GDI2, GHR, GLP2R, GMPPA, GNA14, GNAI2, GNB4, GNG11, GNG2, GNG3, GNG5, GNGT1, GOT1, GRIA3, GRK2, GSK3B, GSTM4, GTF2H2, GTF2H4, GTF3C3, GUCY2D, GUSB, H1-2, H3-3B, H4C15, HAX1, HBEGF, HCST, HDAC5, HDAC7, HERC5, HERC6, HLA-B, HLA-DQA2, HMBS, HMGA1, HMGB1, HMGCS1, HS2ST1, HS6ST3, HSPA5, HSPD1, HTR6, ID1, IDI1, IFNA21, IFNA8, IL10, IL13RA1, IL18, IL1R2, IL3, IL6, IL7, INPP5K, INSM1, INSR, IRAK4, IRF7, ITGA2, ITGB1, ITGB8, ITPR2, ITPR3, JAK2, KAT2B, KCNA5, KCNJ12, KCNMB3, KCNS1, KIF13A, KIF26A, KIF2C, KIR2DL2, KIR3DL2, KNG1, KRAS, LAMA5, LDHAL6B, LEP, LIG1, LLGL2, LPAR1, LPAR4, LSM1, LTB4R, LYN, MAD2L1, MAGOH, MAOB, MAP2K1, MAPK1, MAPK12, MAPK3, MCM3, MED9, MGAT2, MKNK1, MPST, MREG, MT-ATP8, MT-ND6, MTFMT, MYC, MYD88, MYH10, MYL6B, MYLK, NCBP1, NCOA3, NDRG2, NDUFB6, NDUFS7, NELFE, NFATC4, NFKB2, NFKBIA, NFKBIB, NME5, NMNAT1, NMT1, NOTCH1, NRP1, NT5C, NT5C1B, NUMA1, NUP210, OCRL, OLFM1, OR2M5, OR6C75, ORC3, PAG1, PAK2, PCK1, PDE1B, PDIA6, PDPK1, PEDS1-UBE2V1, PER2, PGAM1, PHKA1, PHLPP1, PIK3CA, PIK3CD, PIKFYVE, PIM3, PIP5K1C, PLA2G4B, PLA2G4D, PLCB1, PLCE1, PLD2, PLPP2, PLXNA3, PML, POGLUT1, POLA1, POLE, POLR2F, POLR2J, POLR2K, POLR2L, POM121, PPP1CB, PPP1CC, PPP2CA, PPP2CB, PQBP1, PRF1, PRIM2, PRKAR1A, PRKAR1B, PSMA3, PSMA6, PSMB10, PSMB2, PSMB6, PSMB7, PSMC1, PSMC3, PSMC4, PSMC5, PSMC6, PSMD1, PSMD2, PSMD3, PSMD4, PSMD5, PSMD7, PSMG1, PTEN, RAE1, RAF1, RBBP8, RBMX, RELA, RENBP, RFC2, RHOA, RORC, RPA2, RPL10A, RPL3, RPL9, RPS10, RPS16, RPS6KA1, RPS6KA2, RPSA, RRP12, RXRA, SAA1, SDHD, SEC24C, SELP, SERPINA1, SH2B3, SHC1, SHC2, SHC3, SLC1A7, SLC25A10, SLC25A11, SLC6A20, SLC9A4, SMPD1, SNRNP200, SNRPD3, SNRPG, SOD1, SOS2, SPTBN5, SRC, SRD5A3, SRSF5, SRSF7, SRSF9, SSRP1, STAG2, SULF2, SYK, TAF4B, TAF5, TAS2R43, TCF7, TLR5, TNFAIP3, TNNI2, TRAF6, TSC2, TSPYL2, TUBA1B, TUBG2, TUBGCP2, TUBGCP5, TXNL4A, UBA52, UBE2D3, UGT1A10, UGT1A7, UTS2, VANGL2, VARS1, VDAC3, VTI1B, VWF, WASF3, WNT7B, WNT8B, WWTR1, YTHDC1, ZFP28, ZNF473

Column: CAS-112-4377-s001.xlsx-Supplementary_Table_8-Unnamed_34
Caption: Research [JFCR]. Clinical information of samples analyzed in this study is shown in Table **[Link]**  Supplementary Material  Click here for additional data file
Genes (413): ABCB1, ABCB7, ABCC3, ABL2, ACACB, ACOX3, ACSL1, ACSM5, ACTN2, ADAM10, ADAMTS14, ADCY4, ADCY5, ADCY6, ADCY9, AGRN, AGTR1, AICDA, AKT1, ALDH1B1, ALDH6A1, ANAPC11, ANAPC5, AP1G1, AP2A1, AP2A2, APH1B, APP, ARHGEF16, ARRB2, ART1, ASAH2B, ATP1A4, ATP2A3, ATP5F1D, ATP5F1E, ATP6V0D1, ATP6V1F, ATP6V1G1, ATP8B4, B2M, B4GALT1, BAK1, BCR, BDKRB1, BECN2, BET1, BLVRB, BMP8A, BRCA1, C8G, CACNA1C, CACNA1G, CACNA2D3, CACNB4, CAMK2A, CBL, CCL18, CCL2, CCND2, CCNH, CCR2, CD247, CD3D, CD59, CD74, CD79B, CDC45, CDK1, CDKN2A, CHIA, CHP2, CHPF2, CLDN14, CLPB, CNOT6L, CNR1, CNTF, CNTN1, CNTRL, COL17A1, COL9A1, COX6B1, CP, CREB1, CREB3L3, CRKL, CSNK2A2, CTLA4, CTNNA1, CTSH, CTSO, CUBN, CYP11B1, CYP26A1, CYP27A1, CYP2C8, CYP2J2, DCTN2, DDOST, DEFB135, DIO3, DIS3, DLL4, DNAJC5, DPYS, DRD1, DUSP1, DUSP4, DYNC1H1, E2F2, EDN1, EDNRB, EEIG1, EIF4G1, ELANE, ELL, ELOVL3, ERCC2, ETS1, EXOSC7, F11R, F2, FAM153A, FASN, FBP1, FBXW4, FCGR3B, FGF11, FGF17, FGF20, FGF7, FGFR1, FGFR3, FLNB, FLOT2, FLT3LG, G6PC3, GALNT5, GATA1, GCNT4, GDA, GJD4, GNAO1, GNG4, GNG7, GNG8, GNGT1, GNGT2, GRB2, GRIA2, GSTK1, GSTM3, GTF2F1, GTF2H3, GTF2I, GZMB, H1-3, H2AX, H3C15, H4C9, HADHA, HADHB, HAUS2, HDAC1, HLA-C, HLA-DQB1, HNRNPR, HPRT1, HSP90AA1, HTR7, IDH3G, IFIH1, IFNA10, IFNAR1, IGFBP2, IGFBP6, IL12A, IL1A, IL3RA, IL4, IRF3, IRS1, ITGA2B, ITGB2, ITPR3, JAK1, JAM2, JUN, KCNA6, KCNJ15, KCNS2, KIF4A, KIR2DL3, KMT5C, KRAS, LAMB1, LAMB2, LAMP2, LCK, LDHA, LDHAL6A, LEFTY2, LIG1, LMNA, LRRTM1, LYN, MALT1, MAOA, MAP2K2, MAP3K7, MAPK1, MAPK14, MAPK3, MAT1A, MBL2, MCM2, MCM4, MDM2, MED29, MED8, MEF2A, MGAT3, MGAT4B, MGST1, MIP, MLYCD, MNAT1, MPI, MTMR14, MTOR, MUC2, MYH11, NCK1, NDUFA1, NDUFA5, NEFL, NEK2, NELFB, NFKB1, NFKB2, NFKBIA, NGF, NME1, NMS, NR1D1, NRAS, NUP153, NUP188, NUP205, NUP88, OR10AG1, OR2M3, PAFAH1B1, PAK6, PARP1, PARVB, PCCA, PFKP, PGAM2, PIK3R4, PIK3R5, PIN1, PLA2G1B, PLA2G2F, PLA2G4E, PLCG1, PLD6, PLPP3, POLA2, POLD1, POLD4, POLE2, POLR1C, POLR2G, POLR2K, POLR2L, PPARG, PPP1CC, PPP2CA, PPP2CB, PPP2R1A, PPRC1, PREX1, PRG2, PRKACA, PRKAR1B, PRKAR2A, PRKCA, PRKCB, PRKCQ, PRKCZ, PRODH, PSMA1, PSMA4, PSMA7, PSMA8, PSMB7, PSMB8, PSMC1, PSMC2, PSMC4, PSMC5, PSMC6, PSMD1, PSMD2, PSMD3, PSMD4, PSMD5, PSMD7, PSMD8, PSME1, PSPH, PTAFR, PTDSS2, PTEN, PTK2, RAB5C, RAF1, RBMX, RBX1, RFC3, RHOB, RPA1, RPA3, RPA4, RPL10, RPL10A, RPL13A, RPL26L1, RPL30, RPL3L, RPS11, RPS17, RPS6KA3, RPS6KA4, RRAD, RUVBL2, RXRA, SAMD9, SDC1, SEC24D, SEMG1, SESN3, SHC1, SKP1, SLC15A3, SLC25A12, SLC27A2, SLC2A1, SLC3A1, SLC47A2, SLC6A14, SLC6A15, SLC8A3, SMAD2, SMPD1, SNRPE, SNX9, SOS1, SPN, SPTA1, SRSF11, SRSF6, SST, STAT5A, STK26, STS, SUGT1, SUPT4H1, SYNJ1, TAF5, TARS1, TAS2R40, TBL1XR1, TGFB3, THBS1, THPO, TIAM1, TIAM2, TLR7, TNIP2, TNNI3, TNRC6C, TPM2, TPR, TRAF6, TSC2, TUBB2B, TYRP1, UBE2J2, UBR1, UGT1A10, UGT1A6, UGT1A8, UPB1, USP9X, VAMP3, VAV1, VCL, VIM, VLDLR, WARS1, WNT2, WNT2B, WNT8A, XAB2, XPA, XPC, XRN1, YWHAB, YWHAG, ZWILCH

Column: CAS-112-4377-s001.xlsx-Supplementary_Table_8-Unnamed_35
Caption: Research [JFCR]. Clinical information of samples analyzed in this study is shown in Table **[Link]**  Supplementary Material  Click here for additional data file
Genes (402): ABCA8, ABCC1, ABCG1, ABCG2, ABCG8, ABL1, ABR, ACACB, ACSL1, ACSL3, ADCY6, ADCY7, ADGRL2, ADM, ADORA1, AHR, AKAP13, AKT2, AKT3, ALDH2, ALDH7A1, ALG6, ANAPC2, ANAPC7, ANKRD1, AP1G1, AP2A2, AP2B1, AP2M1, APEX1, APRT, ARSL, ASAP2, ATG3, ATIC, ATP1B1, ATP2B2, ATP2C2, ATP5PD, ATR, ATRIP, B3GAT1, B4GALT6, BCAN, BIRC5, BRCA1, BRD3, C8B, CACNA1D, CACNA1F, CALML5, CAMK2B, CAMK4, CARS2, CASP3, CAVIN1, CBR1, CCL17, CCL3, CCNC, CCR3, CD2AP, CD3E, CD40LG, CDC6, CDCA8, CDKN1C, CENPI, CERS3, CHEK2, CLDN17, CLOCK, CMPK2, CNR2, COL19A1, COL1A1, COL22A1, COL4A2, COL9A2, COPZ1, COX5A, CPE, CPS1, CR2, CRISP2, CSGALNACT2, CTDP1, CTNNA2, CUL1, CYP11B2, CYP27A1, CYP2B6, CYP3A4, DARS1, DBF4, DCTN4, DCXR, DEFA1, DEFB107B, DEFB136, DGAT1, DGAT2, DHX38, DLD, DLK1, DNAJB9, DNM1, DNMT3L, DRD2, DTYMK, DUSP6, EBI3, ECH1, ECHS1, ECSIT, EDC4, EDN2, EGF, ELP4, EPB41L1, ERCC3, ERGIC3, EXOSC2, EXOSC4, EXOSC6, F13B, F2, F7, FAP, FBP2, FBXW7, FEN1, FGF12, FGF18, FGF22, FGF8, FGFR2, FGFR3, FLNB, FRAT1, FSHB, GALNT7, GATA2, GDF5, GMPPB, GNAQ, GNG10, GNG5, GNG8, GNGT2, GNPDA1, GPX5, GRB2, GRIA1, GRK2, GRK7, GSK3A, GSTM3, GTF2F2, GTF2H4, H1-4, H2AC14, H2BC17, H2BC9, H4C16, HADH, HADHB, HDAC11, HDAC2, HIP1, HLA-DPA1, HLA-DPB1, HLA-DRB4, HRAS, HRH4, HSPA4, IFITM2, IFNAR2, IKBKG, IL1A, IL4, IL5, ILK, INMT, IRS1, ISOC1, ITGA3, ITGA5, ITGB1, ITGB2, ITGB3, ITPR2, JAG2, JAK2, KCNA7, KCNJ16, KCNS3, KDELR1, KIF22, KIR2DL4, KITLG, KL, KRAS, L2HGDH, LAMB3, LDHB, LGALS3, LHPP, LIPC, LMNB1, LPAR1, LSM4, LYN, MAN1B1, MAP2K3, MAP2K7, MAP3K8, MAP7, MAPK12, MAPK3, MAPK8, MAPKAPK3, MAPRE1, MAT2A, MCM4, MCM5, MDM2, MEF2C, MGAT5, MGLL, MMP9, MNAT1, MSMB, MUTYH, MYL2, MYL5, MYL6, MYO5B, NAMPT, NCBP1, NCBP2, NDUFA2, NDUFA6, NDUFAB1, NFATC4, NFKB1, NFKBIA, NFKBIB, NGF, NPL, NRAS, NUP155, NUP210, NUP37, NUP43, NUP62, OLR1, OPHN1, OR2T12, OR6C76, OTUD5, PAK6, PARD3, PARD6A, PCM1, PDE3B, PGK1, PGM2L1, PIK3C2A, PIK3CB, PIP5K1C, PKP1, PLA2G2F, PLCD3, PLCD4, PLCG1, POLD2, POLD4, POLR2H, POLR2L, PPP2CA, PPP2CB, PPP2R1A, PPP2R1B, PREB, PRF1, PRKACA, PRKACB, PRKAR2A, PRKAR2B, PRKCB, PRKX, PRLR, PRPS1L1, PSENEN, PSMA1, PSMA2, PSMA5, PSMB1, PSMB2, PSMB8, PSMB9, PSMC2, PSMC3, PSMC5, PSMC6, PSMD1, PSMD2, PSMD3, PSMD4, PSMD5, PSMD7, PSMD8, PSMD9, PTEN, PTPRB, PTPRC, RAB6A, RAC1, RAET1L, RASGRP3, RELA, RFC4, RHOC, RICTOR, RNF182, RPA2, RPL11, RPL26L1, RPL3, RPL36, RPL4, RPS12, RPS18, RPS6KA5, RUNX1, RXRB, RYR1, SEC61B, SERPINA5, SERPINE1, SETD7, SHC3, SLC25A17, SLC26A4, SLC2A3, SLC30A7, SLC3A2, SLC47A1, SMAD3, SMARCD3, SMPD1, SNRPF, SORT1, SOS1, SPCS1, SRPRA, SRSF7, ST8SIA4, STAG3, STARD5, STAT1, STAT5A, SUPT5H, SUV39H1, SYCP1, SYN3, TAB2, TAF10, TAF6, TAS2R41, TAT, TCOF1, TICAM2, TLN1, TNF, TNFAIP3, TNFRSF1A, TNNT1, TOMM5, TRAF3, TRIB3, TRIO, TUBAL3, TYMP, UBA52, UBE2C, UBE2L6, UBE2U, UGT1A7, UGT2A3, ULK3, UQCRQ, VPS28, VTI1A, WNT11, WNT3, WNT5B, WNT8B, XPA, XPC, ZFP90

Column: CAS-112-4377-s001.xlsx-Supplementary_Table_8-Unnamed_36
Caption: Research [JFCR]. Clinical information of samples analyzed in this study is shown in Table **[Link]**  Supplementary Material  Click here for additional data file
Genes (402): ABCA4, ACAA1, ACACA, ACADS, ACSL4, ACTG1, ADAMTS14, ADCY3, ADCY4, ADGRE2, ADORA3, AGL, AHCTF1, AIMP2, AKR1A1, ALB, ALDH3A1, ALDH7A1, ANAPC4, ANAPC5, AP2A2, AP2B1, AP2S1, APAF1, APOA5, APPL1, AQP9, ARF1, ARHGAP35, ARHGEF9, ARRB2, ARSF, ASNS, ATF5, ATP1B2, ATP2B3, ATP5F1D, ATP6V0D2, ATP6V1G1, BDNF, BGN, BNIP3L, BRD4, BTRC, C4B, CADM1, CAMK2A, CAMK2D, CAPN2, CASP6, CBLB, CCL20, CCL3L1, CCND1, CCNH, CCNT1, CCR4, CD14, CD247, CD3G, CDC25A, CDK1, CDKN1A, CENPP, CEP43, CHP2, CHST12, CKMT2, CLDN17, CLDN18, CLTB, CMKLR2, CNOT11, CNTFR, COL1A2, COL4A4, COL9A3, COLGALT2, COPG1, CPSF1, CPT2, CREBBP, CSNK1E, CTNNB1, CTPS1, CTSG, CUL1, CYP17A1, CYP27B1, CYP2B6, CYP3A5, DAP, DAXX, DCLRE1C, DEFA3, DEFB104B, DEFB134, DGKI, DLG1, DLL3, DLST, DNAJB9, DNM3, DOP1A, DPYD, DRD3, DTX3L, DUSP7, DYNC1H1, DYNC1I2, EDN1, EDN3, EDNRA, EGF, EIF4A3, EIF4E1B, ETS2, EXOSC7, EZR, F2R, F9, FCGR2A, FGD6, FGF13, FGF17, FGF9, FGFR2, FGFR4, FGG, FOXO1, FOXO4, FSHR, FTL, FYN, FZD10, GABARAP, GALNT10, GATA3, GBP7, GNAI1, GNAS, GNG11, GNG13, GNG2, GNG7, GPC2, GPC3, GPD2, GPR19, GRB2, GRK7, GSTM2, GTF2A1, GTF2H2, H1-5, H2AC6, H2BC21, H3C13, HARS2, HDAC10, HIBADH, HIF1A, HLA-DPB1, HLA-DQA1, HLA-DQB1, HLA-DRB5, HLA-E, HMGA1, HMMR, HNRNPA3, HPRT1, IFI27, IFITM3, IFNA13, IFNA21, IFNB1, IKBKB, IKBKG, IL5, IL5RA, IMPDH1, INHBE, INS, ITGA5, ITGA9, ITGB1, ITGB3, ITPKA, ITPR3, KCNA10, KCNQ5, KIF2C, KIR2DS1, KRAS, LAMB3, LAMC1, LDB1, LIG1, LILRB5, LOX, LRAT, LSM5, LSM7, LUM, MAML3, MAN2A2, MAP2K1, MAP2K6, MAP3K1, MAPK1, MAPK3, MAPK8, MAPKAP1, MAPKAPK2, MCM10, MCM5, MCM6, MCM8, MDH2, MDM2, MGAT4B, MGST1, MIF, MLH1, MNAT1, MPI, MPV17, MYC, NADK, NCOR1, NDUFA2, NDUFA3, NDUFA7, NELFCD, NFAT5, NFATC3, NFKBIB, NFX1, NGFR, NINJ1, NME2, NR4A1, NRAS, NRG1, NTNG1, NUP205, NUP54, NUP93, OR14C36, OR6C70, ORC6, P4HA3, PAK1, PARP1, PCBP2, PCNT, PCYT2, PDCD4, PDGFA, PGM1, PGR, PIK3C3, PIK3CD, PIK3R5, PIP5K1B, PIP5K1C, PLA2G2E, PLA2G4B, PLAUR, PLEC, PMEPA1, POLE, POLR2I, PPP2CA, PPP2CB, PPP2R1A, PPP2R1B, PPP2R5D, PRF1, PRKACA, PRKACB, PRKACG, PRKAG2, PRKAR2B, PRKCA, PRKCD, PRKX, PROKR2, PSMA2, PSMA3, PSMA6, PSMB10, PSMB2, PSMB5, PSMB9, PSMC3, PSMC4, PSMC6, PSMD1, PSMD10, PSMD2, PSMD3, PSMD4, PSMD5, PSMD7, PSMD8, PSMD9, PSTPIP1, PTGDR2, PTGES, PTPRC, RAC1, RASGRF1, RASSF5, RBCK1, RBM8A, RFC2, RFC5, RHOG, RPA3, RPL12, RPL3L, RPL5, RPS13, RPS19, RPS20, RPS6KB2, RPTOR, RRM2B, RXRA, RXRG, SDC2, SEC11A, SEC31A, SEC61A1, SELPLG, SF3B3, SGK1, SH3GL2, SHC3, SHC4, SKA2, SKP1, SLC22A15, SLC36A2, SLC38A2, SLC44A5, SLC5A5, SLC8A1, SLCO2B1, SMAD4, SMPD2, SNRPB, SNRPG, SOS1, SPTLC2, SREBF1, SRPRB, SSR1, ST8SIA2, STAT3, STAT5A, STAT5B, STC2, TAF9, TAS2R39, TBC1D8B, TBCA, TBPL1, TCEA1, TDO2, TERF1, TIMP1, TLR8, TMPO, TNFRSF1B, TNFRSF21, TNNT2, TOLLIP, TRAF6, TREX1, TRIM33, TSNARE1, TXNDC12, UBOX5, UGP2, UGT1A4, UGT1A6, UGT1A8, UQCRC2, VAV1, VWF, WDR77, WEE1, WNT10B, WNT2, WNT2B, WNT7A, XAB2, YWHAH, ZC2HC1C, ZNF597

Column: CAS-112-4377-s001.xlsx-Supplementary_Table_8-Unnamed_37
Caption: Research [JFCR]. Clinical information of samples analyzed in this study is shown in Table **[Link]**  Supplementary Material  Click here for additional data file
Genes (396): ABCC8, ABI1, ABL2, ACAA1, ACHE, ADAR, ADCY4, ADIG, ADRA2A, AFAP1L2, AGXT, AKAP13, AKAP4, AKR1A1, AKT1, AKT3, ALDH1B1, ALG11, ANXA5, ARHGAP4, ARRB1, ARSG, ASAH1, ATOX1, ATP1B3, ATP1B4, ATP2B4, ATP6V0D2, BCAR1, BCL2L11, BDKRB2, BHLHE40, BIN1, BLM, BLOC1S4, BRCA2, C4A, CA2, CACNA1I, CACNA2D2, CALCR, CAMK2B, CAMKK1, CAPN2, CASP7, CASP9, CBR3, CCL17, CCL19, CCL4, CCND1, CCND2, CCNT2, CCR5, CD247, CD55, CDC40, CDC6, CDC7, CDK1, CDKN2A, CDS1, CEP72, CFL1, CHP2, CHRD, CIITA, CLDN11, CLDN15, CLDN22, CNTRL, COL24A1, COL2A1, COX5B, COX6A1, COX7A2L, COXFA4, CPA4, CPT2, CR1, CRLF2, CSGALNACT1, CTNNB1, CTRB1, CTSE, CTSL, CTSS, CTSV, CXCL11, CXCL6, CYP19A1, CYP2R1, CYP4A11, CYP51A1, DAPK3, DCP1A, DCTN1, DEFA4, DEFB106B, DEFB131A, DGAT1, DGKK, DGUOK, DKK2, DLG3, DNAJC8, DNM1, DPYSL2, DRD1, DRD4, DVL1, DYNC1I1, EARS2, EDN2, EDNRA, EGF, EGFR, ELOC, EPHX2, F10, F2, F2RL1, F3, FAS, FASN, FGF10, FGF19, FGFR4, FHIT, FKBP5, FLNB, FOS, FOXO1, FOXO3, FOXO4, GAB1, GAD2, GALK2, GATA4, GCG, GCK, GEMIN7, GLB1, GNB1, GNG10, GNG12, GNG2, GNGT1, GOSR2, GPX1, GRB10, GRB2, GSK3B, GSPT2, GSTM2, GTF2A2, GTF2H1, GTF2H3, H1-1, H2AC4, H4C1, HAAO, HEPH, HERC5, HES1, HK2, HLA-DQA1, HLA-DQA2, HLA-DRB3, HNRNPA1, HRH3, HS3ST5, IAPP, IFNA14, IGFBP3, IKBKG, IL10, IL2, IL6, IMPDH2, INSR, IRAK1, IRAK4, IRF1, ISOC1, ITGA9, ITGAV, ITGB2, ITGB3, ITGB4, JAK1, KCNAB1, KCNB1, KIF2C, KIR2DS2, KL, KPNA1, KPNA2, L1CAM, LAMA4, LCLAT1, LIG1, MAD2L1, MAML2, MAN1A1, MAP2K2, MAP2K6, MAP2K7, MAPK1, MAPK14, MAPK3, MAPKAP1, MCM6, MCM7, MDM2, MED4, MGAT4A, MGST2, MLST8, MMP9, MRE11, MT-ATP6, MTX1, MUC13, MYD88, MYL2, NAA38, NARS2, NCK1, NDRG1, NDUFA3, NDUFA8, NEK2, NFIB, NFKB1, NFKBIA, NGFR, NMS, NR2F1, NR4A1, NRG2, NSD3, NSL1, NUP43, NUP54, NUP58, OBSCN, OMG, OPRM1, OR2T34, OR5J2, P2RX1, P2RX7, PAK1, PAK2, PAK3, PARD6B, PDGFB, PDK4, PDP1, PDPK1, PHKA1, PIK3C2B, PIK3R5, PIP4K2B, PIPOX, PKLR, PLA2G2F, PLCB1, PLK1, POLA1, POLD4, POLE2, POLR1C, POLR2J, PPFIA4, PPM1B, PPP1R1A, PPP2CB, PPP2R1A, PPP2R1B, PPP2R5A, PRKACG, PRKAR1A, PRKCD, PRKCE, PRKCZ, PRL, PSENEN, PSMA1, PSMA3, PSMA4, PSMA7, PSMB10, PSMB3, PSMC1, PSMC4, PSMC5, PSMD1, PSMD10, PSMD11, PSMD2, PSMD3, PSMD4, PSMD5, PSMD7, PSMD8, PSMD9, PSME2, PSTK, RAB31, RAC1, RACGAP1, RASGRF2, RBPJ, RELA, RETREG1, RFC3, RFNG, RIPK2, RPA1, RPL13, RPL4, RPL6, RPS14, RPS19, RPS20, RPS6KB1, RTP4, SDC4, SEC31A, SEMA6A, SERPINH1, SF3A3, SF3B1, SLC19A1, SLC22A4, SLC29A3, SLC2A12, SLC2A4, SLC39A4, SLC46A1, SLC6A20, SLC6A6, SMG1, SMURF1, SNCA, SNRPD1, SNX2, SOCS1, SOS1, SPTLC1, SSBP1, STAT5A, STAT5B, STK11, STX8, SULT1A3, SUPT5H, SYK, SYT2, TAAR8, TAF10, TAS2R14, TBCC, TBL1X, TCF7L2, TERF2, TGFB2, TGS1, TLR9, TPM1, TRIM32, TUBA3C, TXN, TXNIP, U2AF1, UBE2L3, UBE2QL1, UBE2T, UGCG, UGT1A5, UGT1A7, UGT2A3, UMPS, UNC5C, UNC5D, UPF3B, UQCRHL, VAMP4, WNT3, WNT5A, XRCC6, YWHAB, ZNF480, ZWINT

Column: CAS-112-4377-s001.xlsx-Supplementary_Table_8-Unnamed_38
Caption: Research [JFCR]. Clinical information of samples analyzed in this study is shown in Table **[Link]**  Supplementary Material  Click here for additional data file
Genes (388): ABAT, ABCC10, ABCD1, ACTN2, ADCY8, ADORA1, ADRA2B, AGPAT3, AHCY, AKR1B1, AKT1, AKT1S1, AKT2, AP2B1, AP4E1, ARAF, ARHGEF4, ARRB1, ARSJ, ASXL1, ATF1, ATIC, ATP5F1A, ATP5F1D, ATP5MC3, ATP6V0E1, AVP, B3GAT1, BCL2L1, BTC, BTG3, C1GALT1, C4BPB, C6, CAB39, CACNA1C, CACNA1H, CACNA1S, CAMK2A, CAMK2D, CASP8, CASP9, CBX3, CCL21, CCL5, CCNA1, CCND3, CCR6, CD226, CD4, CDC25A, CDC45, CDH2, CDH4, CDK4, CDK5RAP2, CDK7, CDKN3, CENPQ, CEP192, CEP250, CGN, CHP2, CHRM1, CHST7, CIRSR, CLIC2, CLPS, CNOT9, COL3A1, COX7A2L, CPT1B, CREB1, CREB5, CRK, CSK, CTSG, CUL1, CYBA, CYP21A2, CYP2S1, CYP2U1, CYP4B1, DAPK2, DDX46, DEFA5, DEFB105B, DNM2, DOLK, DRD5, DUSP1, DYNC1I1, DYNC1I2, ECHS1, ECSIT, EDN2, EDN3, EDNRB, EEF2K, EHMT1, EIF4E2, ELK1, ELOB, ENTPD8, EXOSC5, F2R, F2RL2, FAR1, FASLG, FBP2, FBXO5, FGD3, FGF19, FGFR1, FKBP9, FOXO1, FOXO3, FOXO4, FSTL1, FXYD2, FYB1, FZD8, G6PC2, GABBR1, GATA6, GATM, GCGR, GEMIN6, GFUS, GH1, GNAI2, GNAS, GNB2, GNG8, GNGT1, GNGT2, GNRHR, GNS, GPC4, GPX2, GRB2, GRHL1, GTF2B, GUCY1B1, H2AC18, H2AC19, H2BC17, H3C13, H4C15, H4C4, HDAC8, HERC3, HLA-DMA, HLA-DQA2, HLA-DQB1, HLA-DRB1, HMGB1, HNRNPA2B1, HRAS, HSD17B10, HSD17B8, HSPA9, IFNA16, IFNA6, IGFBP4, IHH, IKBKG, IL18, IL1A, IL2RG, IL6R, INCENP, INHBA, INSR, IRAK2, IRF2, IRS1, ITGAE, ITGB1, ITGB4, ITPKB, JUP, KCNC1, KCNH6, KCNH8, KCNJ11, KIR3DL1, KPNB1, KRAS, KYNU, LAMA5, LAMB4, LAPTM4A, LCK, LCP2, LHX2, LIG3, LILRB4, LIN28B, LSM4, LY6E, MAD1L1, MAGI1, MAN2A1, MAPK12, MAPK3, MCF2, MED19, MGST3, MMP8, MNAT1, MSH4, MT-ATP6, MYH1, NCBP2, NCK1, NCOR1, NDUFA1, NDUFA5, NDUFA9, NELFB, NELFCD, NEU1, NFATC3, NFKB1, NFKBIA, NFKBIB, NFKBIE, NIPBL, NME1, NPM1, NR1H4, NRAS, NUMA1, NUP133, NUP188, NUP205, NUP210, NUP43, OR2T10, OR52A1, OXCT2, PCOLCE2, PDE11A, PDE1A, PECAM1, PHKA2, PHLPP1, PIAS1, PIK3C2G, PIK3R3, PIK3R5, PIN1, PLA2G3, PLK1, PLXNA1, PNMT, POLR1D, POLR2A, POLR2K, POLR3C, POM121, PPFIA4, PPP1CC, PPP2CA, PPP2R1B, PPP2R5B, PPP2R5D, PRIM1, PRKACA, PRKAR1A, PRKAR1B, PRKCG, PRKCI, PRKCQ, PRKX, PRNP, PSMA2, PSMA4, PSMA5, PSMB1, PSMB4, PSMC1, PSMC2, PSMC5, PSMC6, PSMD10, PSMD11, PSMD12, PSMD2, PSMD3, PSMD4, PSMD5, PSMD7, PSMD8, PSMD9, PSME4, PTGDR2, RAB5C, RAC1, RAD23B, RAP1A, RBPJ, RELA, RFC4, RHOD, RPA2, RPA3, RPL15, RPL5, RPL7, RPS15, RPS18, RPS21, RPS27A, RPS6KA1, RPS6KB2, RRM2, S100A10, SACM1L, SDC1, SDC4, SEL1L, SERP1, SGCD, SGSH, SH2B3, SI, SIAH2, SLBP, SLC22A11, SLC2A7, SLC38A4, SLC6A12, SLC9A1, SMAD2, SMARCD3, SMG8, SMPD3, SNRPD2, SOCS1, SPP1, SQSTM1, SSRP1, ST8SIA3, STAT2, STAT5B, STK25, STK4, STX1B, SULT1A4, SYK, TAAR5, TAB2, TAF11, TARS2, TBCD, TCF7L2, TEC, TECR, TGFB2, TGFBI, THRA, THTPA, TJP1, TLN1, TLR1, TNFRSF1B, TP53INP1, TPM2, TPO, TPR, TUBB8, UBE2C, UBE2N, UCK2, UGT1A4, UGT1A6, UGT2A3, UGT2B17, VAMP2, VPS4B, WASL, WDR90, WNT11, WNT5A, WNT6, ZNF418
